Paper: PMC13781521
Source: Rummagene, which extracts columns of genes from supplementary tables. Genes are given as human symbols even where the study used another organism, and not in the table's order.

Column: CPR-9999-e70301-s007.xlsx-HK1-Closest_gene
Genes (809): A4GALT, ABCB11, ABCC12, ABHD17C, ACTB, ACTBL2, ACTN1, ACTN4, ADAM15, ADAP1, ADGRG1, ADIRF, ADK, ADM, ADORA2B, ADRB2, AGAP9, AGO2, AHNAK, AHNAK2, AIFM3, AJUBA, ALCAM, ALDH3A1, AMER3, AMIGO2, AMN1, AMOTL2, ANKRD10, ANKRD11, ANKRD12, ANKRD13D, ANKRD2, ANO1, ANP32A, ANXA1, ANXA10, ANXA2, ANXA3, ANXA8L1, ARAP3, ARF6, ARHGAP29, ARHGAP8, ARHGEF10L, ARHGEF18, ARHGEF2, ARID1A, ARID5B, ARL2, ARL4C, ARMC7, ARSI, ARTN, ASAP2, ASB1, ASB2, ASB7, ASPH, ATOH8, ATOX1, ATP1B1, ATP5IF1, ATP5MJ, ATP8B1, ATXN1, ATXN10, ATXN7L3, AZIN1, B3GNT5, B4GALT1, BAG3, BAIAP2, BAIAP2L2, BCAR1, BCAR3, BCAS1, BCL10, BCL2L1, BCL2L13, BCL3, BCL9L, BDH1, BDKRB2, BHLHE40, BICD1, BICD2, BIRC3, BLCAP, BMAL2, BNC1, BRI3, BTBD19, BZW1, C10orf105, C17orf100, C19orf33, C1QTNF6, C1orf116, C1orf159, C6orf132, C9orf50, CAB39, CALM2, CALML3, CAMK2N1, CAPN1, CAPN2, CAPRIN1, CAPRIN2, CARD10, CARD19, CAV2, CCDC78, CCDC80, CCDC85C, CCDC88B, CCDC91, CCDC9B, CCN5, CCND1, CCND2, CD180, CD200R1L, CD44, CD9, CDC20, CDC25B, CDC42EP3, CDC42SE1, CDCA4, CDCP1, CDH1, CDH13, CDH3, CDHR2, CDK6, CDKN1B, CDKN2A, CDKN2B, CDKN3, CEL, CELSR1, CELSR2, CFAP251, CFAP45, CGB5, CHD3, CHMP6, CHRNB1, CITED4, CKAP2L, CLDN16, CLDN4, CLDN9, CLIP1, CLIP4, CLMB, CLTB, CMIP, CNN2, CNOT12, COG3, COL17A1, COL4A1, COL9A3, COMT, COMTD1, CORO1A, CORO1C, CPNE7, CREB1, CRIM1, CRIP2, CRKL, CROCC, CSNK1D, CSNK1E, CST6, CTNNBIP1, CTNND1, CTSH, CTTN, CXCL2, CYB561A3, CYB5R3, CYP1B1, CYRIB, CYTH3, DAD1, DCBLD2, DDA1, DDAH1, DDIT4, DDX59, DENND3, DESI1, DGKH, DHRS3, DKK1, DKK3, DLG1, DLG5, DLX2, DTX2, DUSP12, DUSP5, DUSP6, DUSP7, DVL1, DYNC1H1, EAPP, EFEMP1, EFHD2, EGFR, EHD1, EHF, EIF1, ELF3, ELK3, EMP1, ENC1, ENO2, ENSA, EPHA2, EPS8L2, EPSTI1, EREG, ERF, ERO1A, ERRFI1, ESRP1, ESYT2, ETS2, ETV6, EXT1, EZR, F3, FAM110A, FASN, FAT1, FAT2, FBLN1, FBXL18, FBXW10B, FEM1B, FGD3, FGD6, FGFBP1, FGFR2, FHL2, FJX1, FLII, FLRT2, FOSB, FOSL1, FOSL2, FOXO3, FRMD6, FSCN1, FST, FTO, FXYD5, FZD2, GABARAP, GADD45A, GADD45B, GALNT2, GAPDH, GAS6, GGTLC1, GIT1, GJB4, GLIS3, GLUD1, GNB1L, GPAA1, GPC1, GPN2, GPR132, GPR87, GRAP, GRB7, GRHL2, GRK5, GSDMD, GSE1, GSG1, GSK3B, H2AJ, H2BC15, H2BC3, H3C15, H4C5, HAPSTR1, HAS3, HCAR3, HERC4, HES1, HEXIM2, HIF1A, HK1, HK2, HMGA1, HMGA2, HMOX2, HNRNPF, HOXA2, HOXA7, HPCAL1, HS1BP3, HS3ST1, HSD17B1, HSF2BP, HSPB1, ID1, ID3, IER2, IER5, IER5L, IFFO2, IGF1R, IGFBP3, IL24, IL37, IL38, IL4R, IL6R, INF2, ING1, IQGAP1, IRF2BP2, IRF2BPL, IRS1, IRS2, ISG15, ISOC2, ITCH, ITGA2, ITGA3, ITGA6, ITGB4, ITGB6, ITGBL1, ITPRIP, ITPRIPL2, JADE2, JAG1, JAG2, JARID2, JTB, JUNB, KANK1, KAT8, KAZALD1, KBTBD6, KCMF1, KCNJ15, KCNN4, KCNS1, KCTD4, KIRREL1, KLF10, KLF16, KLF4, KLF5, KLF7, KLHL31, KLHL38, KLRK1, KMT5C, KPNA7, KRI1, KRR1, KRT15, KRT33B, KRT7, KRT80, KTN1, L3MBTL2, LAMA5, LAMB3, LAMC2, LASP1, LCOR, LDB1, LDLR, LGALS3, LGALS8, LGI3, LGR4, LHFPL7, LHX1, LIF, LIPC, LMAN1L, LMNA, LPAR1, LRATD2, LRP11, LRP5, LRRC8A, LTBP2, LY6E, LYPLA2, LYST, MACF1, MAFF, MAFK, MALL, MAP2K7, MAP3K14, MAP3K20, MAP3K9, MAP4K5, MAP7D1, MAPK6, MAPK8IP3, MAPKBP1, MARK1, MARK3, MARVELD1, MATCAP1, MATN2, MAX, MAZ, MB21D2, MBNL2, MBOAT2, MBP, MCFD2, MCTS2, MEAK7, MECOM, MED15, MED27, MET, METTL26, MGAT1, MGAT2, MICAL2, MICALL1, MIDEAS, MIDN, MINK1, MKNK2, MMP14, MNT, MOB3A, MPRIP, MRPL24, MRPL49, MRPS10, MSRB1, MTAP, MTSS2, MUS81, MUSK, MYC, MYEOV, MYH9, MYL12B, MYLK, MYO10, MYO16, MYO1B, MYO1E, MYOF, N4BP1, NAA20, NAA25, NABP1, NDFIP2, NDST1, NDUFS8, NECTIN1, NEDD4, NEK8, NFE2L2, NFIB, NGFR, NHERF2, NHSL3, NIBAN2, NOP53, NR1D1, NR2F2, NR3C1, NRG1, NRP1, NRP2, NUAK2, NUP50, NXN, ONECUT3, OSBPL3, P2RY2, P3H2, PACSIN2, PACSIN3, PADI3, PAK2, PAQR7, PARD6B, PAX9, PCBP1, PCYT2, PDE4D, PDGFC, PDLIM1, PDLIM2, PDP1, PEDS1, PEX10, PGAM1, PGPEP1, PHACTR4, PHLDA1, PHLDA3, PHLDB2, PI4K2A, PIEZO1, PIP5K1A, PISD, PKM, PKP1, PKP2, PLAC9, PLAU, PLB1, PLCB3, PLCD3, PLEKHF2, PLEKHG3, PLEKHG6, PLEKHH3, PLLP, PLXNA1, PLXNA2, PLXNB2, PNPLA2, POLD4, POLDIP3, POLR1D, POU5F1B, PPFIBP1, PPIF, PPL, PPP1R12B, PPP1R15B, PPP1R3E, PPP4R1, PPP4R4, PPTC7, PRCD, PRKCE, PRMT8, PROSER2, PRR5, PRSS22, PRSS3, PSCA, PSG5, PSMG1, PTBP1, PTGS1, PTHLH, PTK2, PTK6, PTMA, PTPN1, PTPN14, PTPRF, PTPRH, PWWP2B, PXN, PYCR3, PYGB, PYGL, RAC1, RACK1, RAD23B, RAD9A, RAI1, RAMP1, RANGAP1, RAPGEF3, RB1CC1, RBMS1, RCC1, RCSD1, REV1, RGS20, RHOC, RHOD, RHOF, RIN1, RIN3, RIPK4, RIPOR1, RND3, RNF167, RNF19B, RNF208, RNPEPL1, RPL10, RPL28, RPS29, RPS6KA5, RPTN, RUNX1, RUNX2, RXRA, S100A10, S100A16, S100A4, S1PR4, SACK1A, SACK1C, SBNO2, SCEL, SCHIP1, SCNN1A, SDC1, SDC4, SDF2L1, SEC61G, SEMA4B, SEMA7A, SERP2, SERPINA3, SERPINB2, SERPINE1, SERTAD2, SET, SH3BP4, SH3GL1, SH3PXD2A, SH3RF1, SH3TC2, SHB, SHC1, SHISAL1, SIAH2, SIGIRR, SIPA1, SIPA1L3, SIRPB2, SLC16A3, SLC22A11, SLC35F6, SLC37A2, SLC38A2, SLC4A3, SLC50A1, SLC67A1, SLC7A11, SLC7A14, SLC7A5, SLCO4A1, SMAD3, SMURF2, SNAPC5, SNN, SNU13, SNX31, SNX33, SOCS3, SOX13, SOX7, SPATS2L, SPC24, SPEN, SPIRE1, SPNS3, SPP2, SPRED2, SPTBN1, SPTLC2, SQSTM1, SRC, SREBF1, SREBF2, SS18L1, SSH1, ST6GALNAC2, ST7L, STK17A, STK24, STOM, STUB1, SULT1A4, SUMF2, SUN1, SUSD1, SYNJ2, SYPL1, SYT8, TACC2, TACSTD2, TAF1B, TANC1, TANGO6, TBC1D2, TBX6, TCP11L2, TEAD1, TEF, TERF2, TES, TET3, TGFA, TGFBI, TGIF1, THADA, TIMCC, TINAGL1, TJAP1, TJP1, TJP2, TM4SF1, TMBIM1, TMC1, TMEM134, TMEM184A, TMEM250, TMEM52B, TMEM87B, TMEM88, TMSB10, TNFAIP2, TNFAIP3, TNFAIP8, TNFRSF1A, TNFRSF6B, TNFSF18, TNRC18, TNS3, TNS4, TOB2, TOM1L2, TOP1, TOX2, TPCN2, TPM4, TPRG1, TRAF3IP2, TRIB1, TRIB3, TRIM8, TRIO, TRIOBP, TRIP6, TRMT61A, TSC22D1, TSC22D2, TSPAN1, TSPAN15, TXNRD1, UBC, UBE2H, ULK1, UPP1, UQCRHL, UTP25, VAMP2, VAV2, VEGFA, VEGFC, VOPP1, VPS37B, VPS4B, VXN, WASF2, WBP1, WBP2, WDR38, WDR81, WEE1, WNT10A, WNT7A, WNT7B, WWC1, WWTR1, XDH, YWHAG, YWHAZ, ZBTB1, ZBTB7A, ZC3H12A, ZDHHC7, ZFHX3, ZFP36, ZFP36L1, ZFP36L2, ZFTRAF1, ZIC2, ZMIZ1, ZMYND8, ZNF117, ZNF395, ZNF436, ZNF488, ZNF503, ZNF580, ZNF655, ZNF785, ZNRD2, ZSWIM6

Column: CPR-9999-e70301-s007.xlsx-S18-Closest_gene
Genes (824): A4GALT, ABCB8, ABCB9, ABCC3, ABCG1, ABHD14B, ABHD16B, ABHD17A, ABHD17C, ABHD8, ABR, ACOT7, ACTN1, ACTN4, ADAM12, ADAP1, ADGRG1, ADORA2B, ADPRHL1, ADSS1, AFAP1, AHNAK, AHNAK2, AJUBA, AKAP12, AKNA, AKT1S1, ALDH3A1, AMDHD2, AMER3, AMOTL2, ANGPTL2, ANKRD11, ANKRD13D, ANKRD33B, ANKRD40, ANP32A, ANP32B, ANXA2, AP2S1, APOLD1, AQP7, ARAP1, ARAP3, ARF6, ARHGAP23, ARHGEF2, ARID1A, ARL2, ARL4C, ARL4D, ARMC5, ARMC7, ARSA, ARTN, ASAP2, ASB7, ASPH, ASPSCR1, ASS1, ATF1, ATOH8, ATOX1, ATP5F1E, ATXN1, ATXN10, ATXN2L, ATXN7L3, AXIN1, AXL, AZIN1, B3GNT5, B4GALNT4, B4GALT1, B4GALT2, B4GALT5, B9D2, BAG3, BAHCC1, BAIAP2, BASP1, BAZ2A, BBC3, BCAR1, BCAR3, BCL10, BCL2L1, BCL6B, BCL9L, BCOR, BDH1, BEGAIN, BHLHE40, BIRC7, BLK, BLOC1S4, BMAL1, BMP1, BMP7, BRI3, BTD, BZW1, C10orf105, C11orf91, C12orf57, C15orf62, C19orf25, C19orf53, C1QTNF1, C1QTNF6, C1QTNF8, C1orf159, C6orf132, C8orf74, C9orf50, CACNG6, CALML3, CALML6, CAMK2A, CAMK2G, CAPN2, CAPRIN2, CARD10, CARHSP1, CARNS1, CARS1, CAV1, CAVIN1, CBLC, CBX4, CBX8, CCDC167, CCDC85C, CCDC97, CCN5, CCND1, CD44, CD63, CD7, CD70, CD9, CDC25B, CDC42EP2, CDC42EP4, CDCP1, CDH13, CDK13, CDK17, CDKN2C, CEACAM16, CEBPA, CELSR1, CENPT, CFAP45, CFD, CHST3, CIB3, CIDEC, CIMIP1, CIROZ, CITED2, CLCNKB, CLMP, CNBP, CNN2, CNOT12, COL13A1, COL16A1, COL5A1, CORO1A, COX6B2, CPEB4, CPNE7, CRABP2, CRACR2B, CREB3L3, CREB3L4, CRIP1, CRYBG2, CSKMT, CSNK1E, CSRNP1, CSRP1, CST6, CSTB, CTDSP1, CTSB, CUEDC1, CXXC5, CYB561, CYB5B, CYP11A1, CYP1B1, CYP26B1, CYTH4, DAG1, DAGLA, DALRD3, DAND5, DBP, DDIT4, DDX47, DEDD2, DENND3, DGKZ, DHRS3, DIDO1, DISP2, DKK1, DLX1, DMBT1, DNAH5, DNAJB6, DOT1L, DPAGT1, DUSP4, DUSP6, DUSP7, DVL1, DYNLT4, E2F1, E2F3, ECE1, ECI2, EDN2, EED, EEIG1, EFCAB12, EFHD2, EFNA5, EGFL7, EGFLAM, EGR3, EHD1, EIF2B4, EIF5A, ELF3, ELF4, ELFN2, ELL, ENG, ENO1, ENTPD2, EPAS1, EPHA2, EPN2, EPS8L2, EPS8L3, ERCC6, ERF, ERGIC1, ERRFI1, ESRRA, ESYT2, ETFB, ETHE1, ETS2, EXOC3L4, F2RL1, F3, F7, FAAP20, FAM20C, FASN, FCGR2A, FCHO1, FGFR3, FGFRL1, FIBCD1, FIZ1, FLNB, FLRT1, FMNL1, FNDC3B, FOSB, FOSL1, FOSL2, FOXQ1, FSCN1, FSTL3, FTH1, FTL, FURIN, FZD2, G0S2, GADD45B, GALNT2, GAPDH, GATA2, GATD1, GJC2, GLI4, GLP2R, GMEB2, GNAI2, GPAA1, GPC1, GPR132, GPR4, GPRC5A, GPRC5C, GPX1, GRAMD1B, GRAP, GRB7, GRHL3, GSE1, H1-0, H2AC19, H2BC14, H3C3, H4C4, H4C8, HAPSTR1, HDAC11, HDAC5, HDAC7, HES1, HES5, HEXIM1, HIF1A, HINT3, HIVEP1, HIVEP3, HKDC1, HMG20B, HMGA1, HMGA2, HNRNPL, HNRNPUL1, HOXA3, HPCAL1, HS1BP3, HS6ST1, HSD17B1, HSP90AB1, HSPB1, ICE1, ID1, ID3, IER2, IER5, IER5L, IFFO2, IFI35, IFIT2, IFITM1, IGF2BP3, IL11RA, IL6R, INF2, ING1, INSIG1, IQSEC1, IRAK2, IRF1, IRF2BP2, IRF2BPL, IRGC, IRX3, ISG15, ISG20, ITGA3, ITGA5, ITGB2, ITGB3, ITGB4, ITGB6, ITPRIP, ITPRIPL2, JADE2, JAK3, JUNB, KCNJ12, KCNN4, KCTD15, KDM6B, KIAA1671, KIF25, KIFC2, KLF10, KLF13, KLF2, KLF9, KLHDC7B, KRT15, KRT7, KRT8, LAMA5, LAPTM5, LASP1, LBR, LDHA, LDHAL6B, LEKR1, LFNG, LGALS3, LGALS9, LGI4, LHX1, LIF, LIMCH1, LIMS2, LITAF, LLGL1, LMNA, LMNTD2, LOXL1, LPCAT1, LRATD2, LRFN4, LRRC25, LSM14B, LSM4, LSP1, LTBP2, LTBP4, LY6E, LYPLA2, MACROH2A1, MAFK, MALL, MAMDC4, MAP7D1, MAPKAPK3, MARVELD1, MAT2A, MB, MCFD2, MCL1, MDGA1, MED13L, MED15, MED9, MEF2A, MEF2D, MESP2, METRN, METRNL, MGLL, MICAL2, MIDEAS, MIDN, MKNK2, MLPH, MMRN2, MNT, MOB2, MPG, MPL, MPRIP, MRPL53, MRPS22, MT1E, MTA2, MTCL2, MTSS2, MUC1, MUC2, MUS81, MYBPH, MYC, MYD88, MYEOV, MYH9, MYL10, MYO18A, MYO1C, MYOF, MYPN, MZB1, NACC2, NCOR2, NDOR1, NDRG1, NDST1, NDUFS8, NECTIN1, NEK2, NEK6, NEK8, NEURL1, NFIC, NFKBIA, NHSL3, NIBAN2, NINJ1, NMNAT2, NOL3, NOL4L, NOXA1, NR1D1, NR1H3, NR2F2, NR3C1, NR4A1, NRXN2, NT5E, NTN3, NTSR1, NUAK2, OAF, OLFM1, ONECUT3, OPN4, OPTC, OVCA2, P2RX1, P2RY2, P4HB, PACSIN3, PADI1, PAGR1, PBX1, PCDH1, PCDH7, PCGF2, PCYT2, PDE9A, PDGFRB, PDLIM2, PDP1, PDXK, PDZD7, PEAR1, PGP, PGPEP1L, PHF13, PHF23, PHLDA1, PIEZO1, PIK3R2, PIM3, PIP5K1C, PITPNA, PITPNC1, PITPNM2, PITX1, PKM, PLA2G15, PLAAT4, PLD1, PLEC, PLEKHA2, PLEKHG5, PLPP7, PLS3, PLSCR3, PLXNA1, PLXNA2, PLXNB2, PLXND1, PMEPA1, PODXL, POLR2E, POLR2I, POLR2J, POLR2J3, PPCDC, PPIF, PPP1R15B, PPP1R26, PPP1R35, PPP1R3E, PPP4C, PRCD, PRKAG2, PRKCG, PRMT2IP, PRSS22, PRSS23, PRX, PSAP, PSCA, PSG4, PSG9, PTBP1, PTDSS2, PTGDS, PTGES, PTGIS, PTK6, PTMA, PTP4A2, PTPA, PTPMT1, PTPRF, PTPRJ, PTPRS, PXDC1, PXN, PYCR3, RAB31, RAB3A, RAC1, RAC2, RACK1, RAI1, RALB, RALGDS, RAP1GAP, RAPGEF3, RARA, RASA3, RFLNA, RGS3, RHNO1, RHOB, RHOBTB3, RHOC, RHOF, RHOV, RHPN2, RIN1, RIPK4, RIPOR3, RNF167, RNF181, RNF213, RNF40, RNPEPL1, RPL10, RPL8, RTL6, RUNX1, RUNX2, RXRA, S100A10, S100A14, S100A5, S1PR4, SACK1A, SACK1C, SAMD11, SAMD14, SATB2, SBF2, SBNO2, SCARB1, SCD, SCHIP1, SCMH1, SCNN1D, SCUBE1, SDC4, SEC14L1, SEC14L2, SELPLG, SEMA3F, SEMA4B, SEPTIN9, SERP2, SERPINB1, SERPINE1, SERPINF2, SERPINH1, SET, SH2B3, SH2D6, SH3BP2, SH3BP4, SH3TC1, SHB, SHISAL1, SIGIRR, SIK1, SIX5, SLC12A7, SLC12A8, SLC16A3, SLC1A5, SLC22A11, SLC25A10, SLC25A37, SLC25A45, SLC27A1, SLC33A2, SLC34A1, SLC35F6, SLC35G6, SLC38A2, SLC43A2, SLC49A3, SLC50A1, SLC6A6, SLC6A9, SLC7A5, SLC9A8, SMAD2, SMAD3, SMAD6, SMAD7, SMNDC1, SMOX, SMURF2, SNAI1, SNX33, SOCS3, SOX13, SP1, SPC24, SPINK4, SPINT2, SPRED2, SPRED3, SPRY4, SPSB1, SQSTM1, SREBF1, SRRT, ST6GALNAC4, STRA6, STX16, SULF2, SULT2B1, SUSD1, SYNJ2, SYNPO, SYT12, TBC1D10B, TBC1D22A, TCAP, TCEA2, TEAD1, TEAD3, TENT4A, TEX44, TFAP4, TFEB, TGFBI, TGIF1, TGM2, TH, TIMP2, TLE2, TLE3, TMBIM1, TMC6, TMEM107, TMEM129, TMEM208, TMEM44, TMSB10, TMUB1, TNFRSF1A, TNFRSF1B, TNFRSF6B, TNFSF9, TNRC18, TNS4, TOB1, TOB2, TOP1, TOR2A, TOX2, TPCN2, TPM4, TPRA1, TRABD, TRAK1, TRIB1, TRIB3, TRIM7, TRIM8, TRIO, TRIP10, TRIR, TRMT61A, TRPV2, TSC22D2, TSEN2, TSKU, TSPAN14, TSPAN15, TUBB2A, TUBG2, TUSC2, TXNRD1, UACA, UBC, UBE2H, UBE2M, UBE2QL1, UCKL1, ULK1, UNC13D, USHBP1, USP3, VAMP3, VXN, WASF2, WDR25, WDR38, WDR74, WFDC3, WNT7B, WSB1, YWHAG, YWHAQ, YWHAZ, ZBTB38, ZBTB7A, ZBTB7B, ZC3H12A, ZC3H3, ZC3H4, ZFHX3, ZFP36, ZFP36L1, ZFP36L2, ZFYVE28, ZIC2, ZMIZ1, ZMYND8, ZNF213, ZNF217, ZNF358, ZNF488, ZNF511, ZNF580, ZNF598, ZNF778, ZNF787, ZNRD2

Column: CPR-9999-e70301-s007.xlsx-SUNE2-Closest_gene
Genes (912): A4GALT, ABCG1, ABHD17C, ABR, ACOT7, ACTG1, ACTMAP, ACTN1, ACTN4, ACY1, ADAM28, ADAM8, ADAP1, ADGRG1, ADM, ADORA2B, ADPRHL1, AFAP1, AGO2, AHNAK, AHNAK2, AJUBA, ALDH3A1, AMDHD2, AMOTL1, AMOTL2, ANKRD11, ANKRD13D, ANKRD33B, ANKRD40, ANP32A, ANP32B, ANXA11, ANXA2, AP2S1, APOLD1, APP, AQP7, ARAP1, ARAP3, ARF6, ARHGAP23, ARHGDIA, ARHGEF16, ARHGEF18, ARHGEF2, ARHGEF4, ARID1A, ARID2, ARMC5, ARMC7, ARPC1B, ARRDC2, ARTN, ASAP2, ASB13, ASB7, ASPH, ASPRV1, ASPSCR1, ASS1, ATF1, ATP11A, ATP9A, ATXN1, ATXN10, ATXN2, ATXN2L, ATXN7L3, AXIN1, AZIN1, B3GNT3, B3GNT5, B4GALNT4, B4GALT1, B4GALT5, BAG3, BAG5, BAHCC1, BAIAP2L2, BASP1, BAZ2A, BBC3, BCAR1, BCAR3, BCAS4, BCL10, BCL2L1, BCL9L, BCOR, BHLHE40, BICRA, BIN1, BLCAP, BRD4, BRI3, BSG, C10orf105, C12orf57, C15orf62, C19orf33, C19orf53, C1QTNF6, C1QTNF8, C1orf116, C1orf159, C6orf132, C9orf50, CACNG6, CAMKK1, CAMSAP1, CAPN2, CAPNS1, CAPRIN2, CARD10, CARHSP1, CAV1, CAVIN1, CBLC, CBX4, CCDC12, CCDC88B, CCDC97, CCN5, CCNP, CD44, CD55, CD59, CD9, CDC20, CDC25B, CDC42BPB, CDC42EP4, CDCP1, CDHR2, CDK17, CDKN2A, CDKN2C, CEBPA, CELF1, CELSR1, CFAP184, CFAP45, CHRNA9, CHRNB1, CIB3, CIMAP1B, CITED2, CITED4, CIZ1, CLDN4, CLIP1, CMIP, CNOT12, COMT, COMTD1, COPG1, CORO1A, CORO1C, CRABP2, CREB3, CREB3L4, CRIM1, CRIP2, CROCC, CSKMT, CSNK1D, CSPG4, CTBP2, CTDSP1, CTSB, CUEDC1, CXXC5, CYB5B, CYP11A1, CYP2S1, DAG1, DALRD3, DAPK3, DAZAP1, DBP, DCAKD, DDA1, DDIT4, DDX47, DENND3, DGKD, DGKH, DGKZ, DHRS3, DIDO1, DLG5, DLK1, DNAJB1, DNAJB6, DOCK5, DOK7, DOT1L, DPAGT1, DPEP1, DPM2, DRC10, DTX2, DUSP4, DUSP5, DUSP6, DUSP7, DUSP8, DYNC2I2, DYNLT4, DYRK1A, E2F1, E2F3, E4F1, ECE1, EEF2K, EFHD2, EHBP1L1, EHD1, EIF5A, ELF3, ELF4, ELFN2, ELMO3, ENO1, ENO3, ENTPD2, EPAS1, EPB41L1, EPHA2, EPN2, EPPK1, EPS8L2, ERGIC1, ERRFI1, ESYT2, ETFA, ETFB, ETHE1, ETS2, F2RL1, F3, FAM53B, FASN, FAT1, FBLN1, FBRSL1, FBXO31, FBXO46, FCGR2A, FGD6, FGFR3, FGFRL1, FIZ1, FLNB, FLRT1, FLT3LG, FNDC3B, FOSL1, FOSL2, FOXC1, FOXJ1, FOXK1, FOXO3, FOXQ1, FPGS, FSCN1, FSTL3, FTH1, FTL, FURIN, FXYD3, GADD45B, GALNT2, GAPDH, GAS6, GATA2, GATAD2A, GCNT3, GIT1, GJC2, GLI4, GLIS2, GMEB2, GNA12, GNA15, GNB1, GPAA1, GPR132, GPRC5A, GPRC5C, GPSM1, GPX1, GPX4, GRAMD1B, GRAPL, GRB7, GRK5, GSE1, GSK3A, GSS, GTF2IRD1, H1-0, H1-6, H4C11, H4C2, H4C4, H4C8, HAPSTR1, HDAC11, HDAC5, HDAC7, HES1, HES5, HES6, HEXIM1, HIF1A, HINT3, HIVEP1, HIVEP3, HLA-DRB3, HMGA1, HNRNPA2B1, HNRNPF, HOXA1, HOXA7, HOXC10, HOXD11, HPCAL1, HS6ST1, HSD17B1, HSP90AB1, HSPA1L, HSPB1, HSPG2, ICMT, ICOSLG, ID1, ID3, IER2, IER3, IER5, IER5L, IFI30, IFIT2, IFITM3, IGF2BP3, IL11, IL1A, IL24, IL40, IL4R, ILRUN, IMPA2, INF2, ING1, IP6K3, IQSEC1, IRAK2, IRF1, IRF2BP2, IRF2BPL, IRGC, IRX3, ISG20, ITCH, ITGA2, ITGA3, ITGA6, ITGB2, ITGB4, ITPR3, ITPRIP, ITPRIPL2, JADE2, JAGN1, JAK3, JOSD1, JUNB, JUP, KANK3, KAZALD1, KCMF1, KCNK5, KCNN4, KCTD15, KDM4B, KDM6B, KIAA0232, KIF26A, KIFC3, KLF10, KLF11, KLF13, KLF16, KLF5, KLHL21, KLHL30, KRT15, KRT8, KRT80, KRT83, KSR1, KYNU, LAMA5, LAMTOR4, LBR, LDHA, LDLR, LDLRAP1, LETM1, LFNG, LGALS3, LGALS3BP, LHFPL7, LHX1, LIF, LITAF, LLGL1, LLGL2, LMAN1L, LMNA, LMTK3, LPCAT1, LRATD2, LRFN4, LRP5, LRRC25, LRRC8A, LSP1, LTBP4, LY6E, LYNX1, LYPLA2, LZTS2, MAD2L1BP, MAFK, MALL, MAP2K2, MAP2K3, MAP3K5, MAPK8IP3, MARF1, MARVELD1, MAT2A, MBD3, MBD6, MBNL2, MCAT, MCFD2, MCL1, MED15, MED16, MEF2A, MEF2D, MEOX1, MET, METRNL, METTL1, MFSD12, MGRN1, MICAL2, MICALL1, MICALL2, MIDEAS, MIDN, MINK1, MISP, MKNK2, MLF2, MLLT1, MLLT6, MMP28, MMRN2, MNT, MOB2, MPG, MPRIP, MRGBP, MRPL23, MRPS10, MSI2, MSL2, MST1R, MTA2, MTCL2, MTHFD1L, MTHFD2, MTSS2, MUC1, MUC2, MUC5B, MUS81, MXD1, MXRA7, MYC, MYEOV, MYH9, MYL10, MYO10, MYO18A, MYO1C, MYO1E, MYOF, MYPN, MZB1, NAB2, NACC2, NADK, NAP1L4, NCOA3, NCOR2, NDE1, NDUFS8, NECTIN1, NEDD4, NEK2, NEK6, NEK8, NFIC, NFKBIA, NHERF1, NHSL3, NIBAN2, NINJ1, NME1-NME2, NME3, NOL4L, NOP53, NOTCH1, NOXA1, NOXO1, NPAS2, NPTX1, NR1D1, NR1H3, NR2F6, NR3C1, NR4A1, NT5E, NTN3, NUAK2, NUDT1, NUP210, NUP50, NXN, OGDH, ONECUT3, OPTC, OR1M1, ORAI3, OVCA2, PACSIN2, PACSIN3, PADI1, PANX2, PARD6B, PBX1, PC, PCDH7, PCGF2, PCID2, PCYT2, PDE9A, PDGFA, PDGFB, PDLIM2, PDLIM7, PDXK, PGLS, PGPEP1L, PHF23, PHLDA1, PHLDA2, PHLDA3, PHPT1, PIEZO1, PIM3, PIP5K1C, PISD, PITPNC1, PITPNM2, PITX1, PKM, PKP1, PKP3, PLA2G15, PLAU, PLCB3, PLD1, PLEC, PLEKHA2, PLEKHF2, PLEKHG3, PLEKHG5, PLLP, PLS3, PLXNA1, PLXNB1, PLXNB2, PLXND1, PNKP, PODXL, POLR2J, POMGNT1, POU5F1B, PPCDC, PPL, PPP1CA, PPP1R13B, PPP1R14A, PPP1R15B, PPP1R26, PPP1R35, PPP1R9B, PPP4C, PPTC7, PRCD, PRKCG, PRR14, PRRC2B, PRRG2, PRRT2, PRSS22, PSAP, PSCA, PTDSS2, PTGDS, PTGES, PTK2, PTMA, PTP4A1, PTP4A2, PTPA, PTPRF, PTPRH, PUDP, PXN, PYGB, PYM1, RAB20, RAB26, RAB35, RAB5IF, RAC1, RAC2, RACK1, RAD23A, RAET1E, RALB, RALGDS, RAP1GAP, RAP2B, RAPGEF3, RARA, RASA3, RASA4, RBM38, RBM47, RECQL4, REEP6, RFLNA, RFX2, RHEB, RHOBTB2, RHOC, RHOD, RHOF, RHOT2, RHOV, RHPN2, RICTOR, RIN1, RINL, RIPK4, RIPOR3, RNF181, RNF19B, RNF31, RNF40, RNPEPL1, RPL10, RPL23, RPL27, RPS16, RTN2, RUNX1, RUSC1, RXRA, S100A10, S100A11, S100A14, S100A4, S100P, SACK1A, SACK1G, SACK1H, SAMD11, SAXO5, SCAND1, SCARB1, SCHIP1, SCNN1D, SDC1, SDC4, SECTM1, SEMA3F, SEMA4B, SEMA6B, SEPTIN9, SERP2, SERPINB1, SERPINE1, SERTAD1, SET, SETD5, SF3A2, SFN, SFTPC, SH2B3, SH2D6, SH3BP2, SH3GL1, SH3PXD2A, SH3TC1, SHB, SHISA5, SHLD1, SIK1, SIN3A, SIPA1, SIVA1, SKI, SLC12A7, SLC16A3, SLC19A1, SLC22A11, SLC25A45, SLC2A4RG, SLC38A1, SLC38A2, SLC43A2, SLC45A1, SLC45A4, SLC49A3, SLC50A1, SLC6A6, SLC7A11, SLC7A5, SLC8A3, SLC9A8, SMAD3, SMAD6, SMAD7, SMOX, SMURF2, SNU13, SOCS3, SOX13, SOX7, SP1, SPATA2L, SPC24, SPDYE1, SPEN, SPINK4, SPIRE2, SPNS2, SPOCK2, SPRED2, SPRY4, SPSB1, SPTBN1, SQSTM1, SRRT, SS18L1, SSH1, ST3GAL4, STC2, STK40, STN1, STRN4, SULT1A1, SULT2B1, SUMF2, SUN1, SUSD2, SYPL1, SYTL1, TAF10, TAF6L, TANGO6, TBC1D10B, TBC1D22A, TBC1D8, TBX1, TCAP, TCEA2, TEAD1, TEAD3, TENT4A, TFAP2A, TFAP2C, TFEB, TGM2, TH, THSD4, TICAM1, TJAP1, TLE2, TLE3, TMBIM1, TMEM184B, TMEM45B, TMOD3, TMPO, TMUB1, TNFAIP2, TNFRSF1A, TNFSF9, TNK2, TNRC18, TNS3, TNS4, TOB2, TOM1L2, TONSL, TOX2, TP73, TPD52L2, TPGS1, TPM4, TRAF2, TRAFD1, TRAK1, TRIB1, TRIB3, TRIM7, TRIM8, TRIO, TRIP10, TRIR, TRUB2, TSC22D2, TSKU, TSPAN14, TSPAN15, TSPAN4, TTYH3, TUBA1C, TUBB1, TUBB4B, TUBG2, TXNRD1, UACA, UBALD2, UBC, UBE2H, UBE2I, UBE2L3, UBE2V1, UCKL1, UHRF1, ULK1, UNC13D, UNC5B, UQCRC1, USP3, VAMP2, VARS1, VAV2, VDR, VEGFA, VPS37B, WASF2, WDR25, WDR38, WDR81, WEE1, WNT10A, WNT7B, WWTR1, XTBD1, YAP1, YIPF2, YTHDF1, YWHAG, YWHAZ, ZBTB2, ZBTB7A, ZBTB7B, ZC3H12A, ZC3H3, ZC3H4, ZDHHC7, ZDHHC8, ZFHX3, ZFP36, ZFP36L1, ZFP36L2, ZIC5, ZMIZ1, ZMIZ2, ZMYND8, ZNF213, ZNF217, ZNF395, ZNF517, ZNF580, ZNF778, ZNF785, ZNF787
